Source: Rummagene, which extracts columns of genes from supplementary tables. Genes are given as human symbols even where the study used another organism, and not in the table's order.

Genes (15): RPS21 RPS19 RPS29 RPS15 RPS17 RPS18 RPS26 FAU RPS23 RPS5 RPS20 RPS28 RPS24 RPS27 RPS16
Column: fs3c00112_si_001.pdf-0-Unnamed_0
Caption: fs3c00112_si_001.pdf

Paper: PMC10278068
